Gene lists read by software from the paper's tables and supplementary files (Rummagene). Names were converted to human gene symbols, whatever the organism studied; row order is not kept.

Genes (6): MMP9, IL6, MMP2, S100A4, CD68, SPP1
Column: mmr-16-02-1911.nxml--Unnamed_0
Caption: The antibodies and dilutions used in the present study are listed in **Table I**  Antibodies and dilutionsAntibody nameMMP-2MMP-9SM α-actinCalponinOPNCD68S100A4TNF-αIL-6IL-1β

Paper: PMC5561979
